Paper: PMC3086477
Source: Rummagene, which extracts columns of genes from supplementary tables. Genes are given as human symbols even where the study used another organism, and not in the table's order.

Column: v1.xml-Table_6_1-Gene_name
Genes (7): PMS1, PMS2, MSH2, MSH6, MLH1, MSH3, MLH3
